Paper: PMC8929449
Gene lists read by software from the paper's tables and supplementary files (Rummagene). Names were converted to human gene symbols, whatever the organism studied; row order is not kept.

Column: 43042_2022_Article_268.nxml--Upstream_regulator
Caption: The top 20 regulators predicted by IPA included the TP5**3**  Top 20 upstream regulators revealed by Ingenuity Pathway AnalysisTP53DexamethasoneAPPSMAD3TNFDecitabineTetradecanoylphorbolL-type calcium channelCamptothecinKDM5BOSMTGFB3NitrofurantoinForskolinTP63CSF3PPARAHaloperidolLY294002RASSF1
Genes (11): PPARA, TP53, OSM, APP, TP63, SMAD3, KDM5B, CSF3, TGFB3, TNF, RASSF1

Column: 43042_2022_268_MOESM1_ESM.xlsx-DE_list-Unnamed_4
Caption: The **1**  Additional file 1. List of DE genes downloaded from GEO2R. A complete list of gene names and their abbreviations are delivered in the supplementary data files
Genes (437): TLR3, TIA1, ASCL1, CSNK1A1, NPEPPS, PCMT1, ENPP2, LRRC47, DLGAP1, ASF1A, CMPK1, FOS, NAA16, XPOT, KCTD5, STK17B, KCNK12, DNAJA2, PDHB, MED18, GNRH2, RPL5, RPA1, AHSA1, IKBKG, CPT1A, KCNA3, STAT6, PPP1R37, NUP98, RFX5, CLDN3, LONP2, ZC3H7A, PHC3, SPON1, FASTKD4, CEP135, SLC16A1, MYLIP, WAPL, TAGLN, LNPEP, PANX1, NBEA, PC, CASP8AP2, DIMT1, CSHL1, STARD7, RHEB, USP33, PTPA, SS18, STK4, TRDMT1, JADE3, CCDC47, COL6A3, KPNB1, CYP11B1, RBM22, S100A7, GALNT6, LTB4R2, HMGCR, LIFR, TRIB2, STAM, CYP24A1, GABBR2, ATP2C1, INTS6, MIS12, LRP1B, GNE, SNRNP200, H3C7, KLHL11, ARMC9, DOHH, CCL18, FAM204A, ZSWIM8, RAD52, RPS6KB1, PEX13, PRPF3, CAMKMT, PSEN2, HEATR3, LIMCH1, HDAC1, PLEKHB2, CASKIN2, AP4E1, PPAN, MTERF3, LCE2B, SERINC2, HAL, DST, DPY19L1, TOP3A, MIIP, PCNX2, ALAS1, ACTR2, CYB5B, MAGEB4, MT1F, LRRC49, GPX2, POLDIP3, KIFAP3, DENND5A, CPE, METAP2, LAMC1, IFI6, RFX4, TSEN2, LST1, TRIM27, DYNC1LI1, PADI3, INTS8, ZNF423, ACP1, RNF4, CKLF, AGPAT5, MRC1, KLHL22, GYPA, EBAG9, SMO, TSPYL5, CDCP1, PDLIM5, PNLIPRP2, PIK3R4, RDH11, HIC2, MFHAS1, H4C14, OGG1, MTMR7, EXOC7, NUP54, BDNF, DOP1A, KCNH1, RASSF8, SLC4A10, XYLT1, APOA2, SUPT7L, IL6R, PCGF1, CD58, TIMM44, ACTR6, ITPR3, TUBB1, PEX1, CCK, SIRT5, EPHA5, TPM3, TPPP3, GGPS1, LMAN2, HEXIM1, SDHA, GLRA3, BSN, GTF2F1, GZMH, EFNB2, FGB, SKIL, RGS1, RPL10, LEFTY2, TUBG1, CAMTA1, PID1, LSS, ELOVL1, IDUA, STK3, CDC40, HMMR, QKI, GIN1, ATOX1, EPS15, USP11, TRAF4, PRIM2, SMARCA1, SMUG1, N4BP1, EHHADH, RAB27A, SLC6A8, SDHAF1, ANKRD36, NPY1R, STMN2, PAX3, ITSN1, WWP1, CLCF1, CEP104, MT1E, UBTD1, CD3D, RNF13, TRPM1, MGAT5, MED16, ZNF124, ASTN2, OR10J1, AKAP9, CRP, STAG2, MTCL2, MCMBP, MS4A4A, ANO10, ITGAV, GZMK, COBLL1, API5, RRAD, PRR16, COL10A1, TNNI3K, PEG10, SIL1, MPL, CFH, CEBPG, POU5F1B, PNISR, SKAP2, ANKH, FXYD3, EMC1, CCHCR1, MUC1, RNF31, ZNF45, MRPS33, PLEKHG3, EDC3, WDFY3, EHBP1, USP29, ASXL1, SENP6, PHLPP2, SI, DPYSL4, CLCA4, ADSL, IL4, NCF4, AADAC, GLCE, PKP3, COL4A5, ELAC2, RNF43, DICER1, CSF1, STX6, KLC1, HTR7, NTRK2, BMP2, TRAF3IP2, NDUFB6, BLVRA, ANKS1A, NGDN, TRAPPC3, CHD5, AKAP17A, NR2C1, CD177, MRPS12, CCND2, RPN2, PIAS2, FHL3, EDEM3, PLA2G15, ZNF234, PSMD9, MT1M, PCSK1N, MED22, SCN2B, ARNT, NUP153, CYP39A1, MAPRE2, SYTL2, SLC5A12, JCHAIN, PKNOX2, ARTN, GPR22, ARID4B, YTHDC2, CAV1, TRAFD1, ISCA1, PEMT, COLEC11, INSR, EPS8L1, MOAP1, RIPK2, DUSP6, XPNPEP2, LMOD1, NFX1, SMIM10L1, PI3, SMIM2, SLC30A5, PCDH7, PEX7, TMEM231, ZNF80, CFAP20, FTL, NCF1, PGAP2, LGSN, PTP4A1, DNAJB6, KIN, CHST15, MARS1, UBP1, TPM1, CYP4F11, SHANK1, CES1, SF3A1, VCAN, EPHA3, SATB2, MAP3K14, RBL1, ZNF639, EYA4, CNIH3, GRM8, DIAPH2, CTDSPL, PDE4DIP, ZNF671, SNW1, APOE, C1QBP, NRL, TIMP3, NR1H4, H2AC4, CDH6, MPHOSPH8, TMED2, SALL1, GNL1, ALOX5, EGR2, UBXN4, SRSF8, LRAT, LSG1, ZDHHC4, ZNF675, MAGEB1, TRMT9B, MTIF2, ASB4, GM2A, UCHL3, SUCO, ERCC6L, NUDT15, DYRK1B, HAGH, TCF15, PRPS1L1, NEFL, UBQLN2, DKK3, MGMT, TCEA2, NIPA2, GDNF, MCUB, RFC1, MNX1, CRLF1, SLC7A2, SMAD2, BATF3, FXN, RPS6KA5, CCN4, EFS, DMP1, PCIF1, GSS, CTTNBP2NL, IFT25, LORICRIN, BPHL, SPATA6L, GASK1B, GPM6B, TMPRSS4, WEE1, SIRPA, NOL3, METTL13, ETV1, CCNE1
